Paper: PMC6245897
Gene lists read by software from the paper's tables and supplementary files (Rummagene). Names were converted to human gene symbols, whatever the organism studied; row order is not kept.

Column: 12881_2018_Article_714.nxml--Gene
Caption: For targeted next-generation sequencing, we selected a panel of **1**  Genes included in the targeted NS panel to screen genetic variant in Indian SRNS cohort (to be placed after Page 5)ACTN4aADCK4CD2APCOQ2COQ6INF2LAMB2LMX1BMYO1ENEIL1NPHS1NPHS2aPDSS2PLCe1aPTPROTRPC6WT1
Genes (16): ACTN4, CD2AP, COQ2, COQ6, COQ8B, INF2, LAMB2, LMX1B, MYO1E, NEIL1, NPHS1, NPHS2, PDSS2, PTPRO, TRPC6, WT1
